Gene lists read by software from the paper's tables and supplementary files (Rummagene). Names were converted to human gene symbols, whatever the organism studied; row order is not kept.

Genes (10): FKBP5, CCNDBP1, IRAK3, IL13RA1, FOXO3, ARG1, UBE2B, TLR2, METTL9, WDR26
Column: bsr-45-12-BSR20253746.nxml-Table_2-Up-regulated_genes

Genes (10): TCF7, SMPD3, PLD4, ZNF683, PLAAT5, TRABD2A, CYSLTR2, ALOX15, SIGLEC8, HRH4
Column: bsr-45-12-BSR20253746.nxml-Table_2-Down-regulated_genes

Genes (29): TMEFF2, USP37, HLCS, ARFGEF3, TTYH2, FAS, SLC35E4, TLL1, FOXB1, ZNF630, FGD6, TIMM23, DNAL1, CASP8, RTRAF, NRDC, IL18R1, SIPA1L2, TMEM248, HSPA9, TRIM38, MAP4K4, TLR5, CTPS2, ADCK2, PHC2, SMAP2, KCNN2, CYP7B1
Column: bsr-45-12-BSR20253746.nxml-Table_5-Genes

Genes (507): RNF123, UROD, KCNMA1, ERLIN1, CTSE, SHISA7, FHDC1, IGF2BP2, CACNA1E, ISCU, ABCG2, MKRN1, ALOX5AP, NAMPT, TFR2, STK11, NPRL3, SELENOK, CA2, A3GALT2, GUK1, DCAF12, SMPD3, LTF, RNF182, ASPH, MGAM, ARHGAP24, SERPINE1, DAAM2, LOXHD1, FKBP5, HRH4, ARHGEF37, SLC2A4, KREMEN1, KCNG2, CD177, KCNJ2, CYSTM1, CD163L1, CNTNAP3C, OR2W3, TMEM86B, ZNF683, CD55, TMEM158, ST6GALNAC4, SDK1, PLOD2, FAT1, MAF1, RMND5A, SRGN, TENT5C, LGALSL, DPCD, TRAK2, AQP9, INHBB, SMOX, OLAH, STOM, LYL1, MBNL3, CHPT1, ACKR1, LYVE1, FKBP8, OLIG2, CNPPD1, IRS2, SH3GLB1, WBP2, EMC3, SHROOM4, ZDHHC19, SELP, RNF11, HBM, JDP2, HDGF, TRIM9, MCEMP1, KLF1, TLR2, HAL, CYP1B1, ALDH5A1, SLC31A2, STMP1, TREML1, IL13RA1, SGIP1, GCA, GFUS, TMIGD3, HSPB1, LRRN1, OLR1, ASCC2, KANK2, MANSC1, MAP2K3, SCN9A, LHX4, GPER1, TGM2, CREG1, MMRN1, GRB10, ATP1B2, SAMD14, TNFAIP6, EPB42, XPO7, PHC2, CMTM5, ERFE, CA1, IL18R1, KIF27, LIPN, FCGR1A, GMPR, GDE1, SPTB, TLCD4, ANKRD9, RSAD2, AQP1, RAB36, RHCE, VTI1B, PNPLA2, DUSP1, SLC14A1, AMPH, MFN2, HK1, TCF7, KLHL2, PFKFB2, C9orf78, TPX2, ACSS3, ZMAT2, EIF1B, GALNT14, PRUNE2, ORM1, TLR8, SIAH2, RIOK3, ABCA13, SLC40A1, CISD2, SLC6A19, GYG1, KRT1, AQP10, NECAB1, UBE2B, TXN, NLRC4, NFKBIA, IFNGR1, RSPH14, KEL, S100A9, SEC62, PITHD1, ECHDC3, CYYR1, QPCT, TMEM63B, WDR26, CLEC4E, TGFB1I1, NFIX, FTH1, HMBS, VCF1, PLEK2, PA2G4, CYSLTR2, TFRC, GSPT1, H3C10, ARHGEF12, CEBPD, ANKRD22, GHITM, LGALS3, REPS2, SMIM5, NECTIN2, MCOLN1, SAP30, ITPKC, PCSK1N, KIF14, FAXDC2, TAL1, MYL6, MYL4, SNX3, ART4, TDRD9, PDZK1IP1, SRRD, BMX, MOSPD1, GLRX5, NUDT16, PPM1A, SLC4A1, ALOX15, TLR5, JUND, LRRN3, ST6GALNAC3, ACSL1, IRAK3, MEGF9, SLC6A8, BBOF1, CR1L, HRH2, TRIM58, LCN2, DDB1, RHAG, CAMP, PNP, SLA, DYNLL1, CLEC1B, CLIC2, EIF2AK1, HP, NAIP, ADIPOR1, C8orf88, TMOD1, FLT3, FOXO4, EPB41, LRP10, CNTNAP3, PLAAT5, CLC, SLC11A1, VNN2, MAK, DCUN1D1, TMC5, EPCAM, HPGD, KBTBD7, MGAM2, SAMSN1, SLC1A3, CDKN2C, IL1R1, PHTF1, TNS1, CDK5R1, MMP9, SH3PXD2B, IL5RA, UBXN6, TRABD2A, MARCHF8, FCAR, BNIP3L, NOG, SPTA1, S100A12, DGKH, CPD, CA12, PRSS33, MARCHF2, ITLN1, RILP, GABARAPL2, YOD1, TRIM10, SLC26A8, SUCNR1, RAP1GAP, BTF3, SCRG1, HAGH, DNAJC6, SLC8A1, GLUL, BCL2A1, H2AJ, PAQR9, RNF14, SNCA, UBE2H, ANK1, PTGDR2, ADAMTS2, NSUN7, CETN2, SLC25A39, MAOA, E2F2, UBE2O, NLRP6, MXI1, RANBP10, COL9A2, TENM1, SMAP2, GALNT5, MAB21L3, RNF10, FHL2, ALPL, SLC6A9, CMBL, BCAT1, GPR146, GATA1, CDH1, PCSK9, SIGLEC8, ANXA3, SMIM24, DNAJA4, GYPB, TSPAN7, CA4, FOLR3, ARG1, SAMD15, SLC22A16, YBX3, RIPOR3, KCNE1, CD163, ARG2, SRGAP1, MAP1LC3B, ISCA1, SELENBP1, ARHGAP29, MKNK1, PROS1, DMTN, BCAM, TMEM200B, RUNDC3A, AHSP, FBXO7, ST13, SLC16A1, BLVRB, CASP5, PLD4, MIMS2, PRKAR2B, TERF2IP, RHD, SPNS3, MPP1, PF4V1, CR1, NUDT4, C9orf40, TPRG1L, MAPK14, SORT1, SPATA6, VSIG4, MPIG6B, FZD5, TSPO2, ACHE, ITGA2B, DYRK3, HECW2, GID4, SACK1A, SMIM1, SLC22A15, ATG9A, THRB, CEACAM8, YPEL4, GYPA, RBM38, RGS18, IL1R2, OR2T8, TPM1, HBD, OAT, IFIT1B, HBQ1, HEMGN, PAGE2B, SLC1A5, CTNNAL1, MFSD2B, NCOA4, BCL2L1, WNK1, SFRP2, MACIR, BCL6, UBB, PCTP, ALOX15B, MMP8, ELOF1, THEM5, EIF4E3, C10orf105, OSBP2, SERPINB10, H2BC18, FECH, H1-0, IFT56, RAB2B, TSC22D3, LPL, PKD1L3, GYPE, PLSCR4, RNF152, TMCC2, CCNDBP1, IL18RAP, SLC25A37, EIF1AY, ASPM, CDKN2D, HMGB2, H2BC4, SLC5A9, NFIL3, CXCL5, KCNH2, HEPACAM2, MAN2A2, PCYT1B, TPST1, SIPA1L2, ZNF608, SOX6, IFI27, BPGM, PER1, CLEC4D, FPR2, METTL9, PBX1, GADD45A, SLC22A4, STRADB, FEM1A, ZER1, S100A8, MYL9, ACP5, ALAS2, RAD23A, ATP5F1E, OOSP3, SULT1B1, LRRC2, ARL4A, SLC7A5, REXO2, RAB6B, H2BC26, CMAS, KLHL8, AIM2, FOXO3, VNN1, PHF24, SVBP, C4BPA, FURIN, HES6, CEACAM4, ETS2, BIRC2, CRISP3, BSG, BAG6, SPX, TFDP1, GCLC, C1orf116, PINK1, ZBTB16, CRISPLD2, SLFN14
Column: bsr-45-12-BSR20253746-s002.docx-1-Genes

Genes (41): GYPB, JUND, MAP2K3, ZBTB16, TFRC, IL1R2, NFKBIA, SLC4A1, GATA1, FECH, CXCL5, BCL6, GYPA, GYPE, ACKR1, UBB, KLF1, RHAG, BCL2L1, HBD, EPB42, TSPO2, ITGA2B, MMP9, HEMGN, LTF, RHD, TLR8, CDH1, KEL, TLR2, FOXO3, CEBPD, SPTA1, AHSP, TRIM10, ALAS2, TMCC2, TSC22D3, ABCG2, SNCA
Column: bsr-45-12-BSR20253746-s002.docx-5-Genes

Paper: PMC12780694
